Paper: PMC12246142
Source: Rummagene, which extracts columns of genes from supplementary tables. Genes are given as human symbols even where the study used another organism, and not in the table's order.

Column: 41514_2025_Article_251.nxml-Table_3-Gene
Genes (12): CDKN1A, CXCL8, GAPDH, GLB1, IL6, LMNB1, LMO3, MYC, POLD2, RPL13A, RPLP0, STMN2
